Gene lists read by software from the paper's tables and supplementary files (Rummagene). Names were converted to human gene symbols, whatever the organism studied; row order is not kept.

Genes (78): AGBL1, ANK1, ANKRD28, ATP8A1, BAZ2B, C2CD5, CABP7, CACNA1G, CCDC66, CFAP410, CLASP1, CLPB, CNTRL, CPT1A, CRIPT, CTBS, DGKD, DIAPH1, DMXL2, DPP10, ELP1, FLNB, FRMPD2, GLB1L2, GNAS, GNG10, GOLGA4, GTF2H3, GTF3C3, GTPBP2, HACD4, IQSEC2, KALRN, KCNMA1, KDM2B, KIF1C, LRP4, MAGI2, MDH1, MPDZ, MSI1, NDUFC1, NEK3, NEK9, NFKB1, PAMR1, PPP4R1, PRRC2B, PTPRM, R3HDM2, SAMD4B, SBNO1, SBSPON, SLC25A45, SON, SPAG9, SPATA22, SPRTN, TARS3, TBC1D8, TGM1, THADA, TIAM2, TIMM23, TMC3, TMEM42, TMEM63B, TSPOAP1, TSTD2, TTLL5, TUT4, UBR1, USP53, VCL, WHAMM, ZNF285, ZNF551, ZZEF1
Column: pone.0160197.s007.xlsx-S2_Table-Unnamed_8
Caption: avoid potential random error (Fig 1B). After this filtering step, we obtained 648 NTRs (**S2 Table**)  648 putative NTRs without annotation in Ensembl Genome Annotation Release 79.(XLSX)  Click here for additional data file

Paper: PMC4962977
